Gene lists read by software from the paper's tables and supplementary files (Rummagene). Names were converted to human gene symbols, whatever the organism studied; row order is not kept.

Genes (7): CDH23 GJB2 GSDME MITF SLC26A4 USH2A WFS1
Column: 10815_2025_3504_MOESM2_ESM.xlsx-Sheet1-Unnamed_4; 10815_2025_3504_MOESM3_ESM.xlsx-Sheet1-Gene

Paper: PMC12229441
